Paper: PMC10853679
Gene lists read by software from the paper's tables and supplementary files (Rummagene). Names were converted to human gene symbols, whatever the organism studied; row order is not kept.

Column: CTM2-14-e1550-s001.docx-8-Gene
Genes (43): ANLN APH1B ASPM BIRC5 BRCA2 CCNE1 CDC6 CDKN2D CEP55 COLEC12 CTSW DDX39A DIPK2B ERBB2 EXO1 H2BC9 HELLS IL12RB2 IL20RA IL4R IL6R KIF11 KIF2C KIFC1 MFNG MKI67 MYBL2 NDC80 NOTCH2 NPR1 PARP1 PECAM1 PIK3CD PKMYT1 PLCE1 PTEN RAD51 RRM2 SLC39A6 SMAD1 TUBA4A TYK2 TYMS

Column: CTM2-14-e1550-s001.docx-8-Gene_1
Genes (42): AURKB CCL2 CCNB1 CD1E CD8A CDC25A CDK1 CREBBP E2F1 EIF4E2 EPAS1 ESPL1 FOXM1 GNLY HLA-B IL10RA IL7R KAT2B KIF23 LTB MCM3 MYCT1 NEIL1 NUF2 PIK3R2 PIK3R5 PIM1 PLA2G2A PLCB4 RAD54L ROBO4 SFRP2 SOCS1 SPN TEK TIE1 TLR4 TNKS TOP2A UBE2C WRN ZEB2

Column: CTM2-14-e1550-s001.docx-9-Gene
Genes (29): ABCA8 B3GNT3 CD36 CDK4 CHEK2 CLEC14A EGFR EIF3B EMCN FGF13 FGF2 FOXC1 GRIN2A GSK3B ID4 JAG2 KDR LEMD1 LEPR MIS18A NUDT1 PDK4 PREP RFC4 RNASE2 SERBP1 TMPRSS2 WIF1 ZFYVE9

Column: CTM2-14-e1550-s001.docx-9-Gene_1
Genes (29): BBOX1 CACNA2D3 CDH5 CLDN3 CNTFR COMP EDN1 EIF4E2 FGFR4 FLT3 FOS IL24 LPL MET MMRN2 MYC MYCT1 NPR1 PFDN2 PIK3CA PLA2G4A PPP2R1A RASGRF2 SFRP1 SFRP2 SUV39H2 TFF1 WDR77 ZBTB16

Column: CTM2-14-e1550-s001.docx-14-Gene
Genes (16): ABCA8 B3GNT3 BBOX1 CD36 CNTFR COMP EGFR FGF2 FOS ID4 MET SFRP1 TFF1 TMPRSS2 WIF1 ZFYVE9

Column: CTM2-14-e1550-s001.docx-15-Gene
Genes (5): FOXP3 GDF15 GRIA3 LRP2 MUC1
